Source: Rummagene, which extracts columns of genes from supplementary tables. Genes are given as human symbols even where the study used another organism, and not in the table's order.

Genes (97): AARS1, AGGF1, AKAP8L, AUH, BUD13, CPSF6, CSTF2T, DDX24, DDX3X, DDX42, DDX55, DDX6, DGCR8, DHX30, DROSHA, EFTUD2, EIF4G1, EIF4G2, EWSR1, EXOSC5, FAM120A, FASTKD2, FASTKD4, FMR1, FTO, FUBP1, FUS, FXR1, FXR2, GEMIN5, GNL3, GPKOW, GTF2F1, HLTF, HNRNPA1, HNRNPK, HNRNPL, HNRNPM, HNRNPU, HNRNPUL1, IGF2BP1, IGF2BP2, ILF3, KHDRBS1, KHSRP, LARP4, LARP7, LIN28B, LSM11, METAP2, MTPAP, NCBP2, NOLC1, NONO, NPM1, NSUN2, PPIL4, PRPF8, PTBP1, PUM2, PUS1, QKI, RBFOX2, RBM15, RBM22, RBM27, RO60, RPS11, RPS3, RPS5, SAFB2, SBDS, SERBP1, SF3B1, SF3B4, SLBP, SLTM, SMNDC1, SND1, SRSF1, SRSF7, TAF15, TARDBP, TIA1, TIAL1, TNRC6A, TRA2A, U2AF1, U2AF2, UCHL5, UPF1, XRCC6, XRN2, YBX3, YWHAG, ZNF622, ZRANB2
Column: 41598_2020_80846_MOESM8_ESM.xlsx-Table_S1-POP-seq-vs-CLIP-seq-CLIP-seq
Caption: the ribo-seq peaks indicating that some ribosomal protein–RNA interactions are captured by POP-seq (Table **S3**)  Supplementary Tables

Genes (20): ADAR, CBX1, CHD1, CHD4, CHD7, CTCF, DNMT1, ELAVL1, EZH2, HDAC1, HNRNPU, KAT2B, KDM1A, NUP98, PABPC1, PHF8, RBBP5, STAG2, SUZ12, WDR5
Column: 41598_2020_80846_MOESM8_ESM.xlsx-Table_S2-POP-seq-vs-fRIP-seq-fRIP-seq
Caption: the ribo-seq peaks indicating that some ribosomal protein–RNA interactions are captured by POP-seq (Table **S3**)  Supplementary Tables

Paper: PMC7806670
